Source: Rummagene, which extracts columns of genes from supplementary tables. Genes are given as human symbols even where the study used another organism, and not in the table's order.

Genes (9): GSR, MICU2, ALAS2, PPIF, GPX4, ARSB, UQCRH, ACAT1, UQCRB
Column: 12958_2020_Article_659.nxml--Gene
Caption: group and ACAT1, ALAS2, ARSB, GSR, PPIF and UQCRB in the 72-h group (Table **3**)  List of differentially expressed mitochondrial-related genes response to ionizing radiation24 hUQCRHMICU2GPX472 hACAT1ALAS2ARSBGSRPPIFUQCRB

Paper: PMC7549217
